Paper: PMC4823065
Gene lists read by software from the paper's tables and supplementary files (Rummagene). Names were converted to human gene symbols, whatever the organism studied; row order is not kept.

Column: oncotarget-07-2696.nxml--Gene
Caption: to relapse suggested that there are heterogeneous clonal evolution patterns within individual patients (Table **3**)  Readcount data for 28 somatic mutations in three initial whole-exome sequencing patientsVariantOXTRTBX21STEAP3SLURP1CSPP1KDM6APTPN21CREBBPRGS11USP54NCOR2NRF1MARCKSUSP11ELK1MYCGABRA3KRASSETD2MYH7NYNRINODZ1ZIC3
Genes (23): NYNRIN, STEAP3, GABRA3, PTPN21, CSPP1, ZIC3, NRF1, NCOR2, MARCKS, SLURP1, OXTR, ELK1, USP54, TBX21, KDM6A, MYC, MYH7, USP11, RGS11, KRAS, TENM1, SETD2, CREBBP
